Paper: PMC3364518
Source: Rummagene, which extracts columns of genes from supplementary tables. Genes are given as human symbols even where the study used another organism, and not in the table's order.

Column: v1.xml-Table_2-Putative_lociidentified
Genes (6): AARS2, ACAD9, BAG3, MYH6, RNF213, SMAD3

Column: v1.xml-Table_3-Putative_lociidentified
Genes (20): ABCC8, ABCG5, ANGPTL3, CEP152, DHODH, FADD, FLVCR2, GJB1, GJC2, GPSM2, MASP1, PTPN11, SETBP1, SH3TC2, SLC26A3, TECR, TGM6, TMEM216, VCP, XIAP
